Paper: PMC7335111
Source: Rummagene, which extracts columns of genes from supplementary tables. Genes are given as human symbols even where the study used another organism, and not in the table's order.

Column: 41467_2020_17139_MOESM7_ESM.xlsx-Cox_regression-Symbol
Caption: that only 11 of these markers were reproduced at the protein level (Supplementary Data **4**)  Supplementary Data 4
Genes (265): PNPLA4 B4GALT7 ETNPPL APCDD1 NSUN5 IFI44L CRELD1 PGBD5 FXYD1 FOSL1 MXRA5 ZNF708 EN2 B3GAT3 DENND2A MOB2 LSP1 SOX21 HPS1 CCDC74A NXPH4 RCOR3 ZNF274 NRP1 PRPH BACE2 OBSL1 POLDIP3 ERLIN2 CLEC18B SLC9A7 COL5A1 MTHFD2 DMTN NSUN4 RABGEF1 MICAL2 ASNSD1 EID3 SIMC1 ANKH ZNF420 CD81 CEND1 ZDHHC18 SLC35C1 RRAGB SARDH SLC67A2 AHNAK2 SLC19A2 EFCAB7 EPHX4 HGSNAT PABPC1 HS3ST2 MAP2K1 TSPAN13 ZNF821 STEAP2 SLC16A11 GJB2 PATZ1 PRSS12 ZNF618 G0S2 MSC BIRC3 ME1 WFDC2 RRAS CNPY4 PCDHGB2 ATP6AP1 SLC2A6 THY1 NMB SMAD9 MAP3K6 C11orf24 LOXL1 RAB3D MANBA CTF1 COL16A1 ETNK2 GOLT1A TXNDC11 RBBP4 FLNC ZDHHC24 MARS2 PHGDH CTSL VILL PDZK1IP1 PRICKLE1 SIL1 PXN VSNL1 ARHGEF7 LOXL4 RARRES2 SLC6A6 CEPT1 ADRA1B POR LGR6 KCNN4 GALNT11 OPN3 RHBDD2 SLC9A1 DYNLT3 FAM110C FN3KRP BET1 JHY ARHGAP12 REEP2 NTAN1 UBXN10 SHLD2 MYLK2 SMAGP RPE65 RPL39L MT1H RGS4 PTPRN PTPRN2 HOXB2 SHISA6 EIF4H SLC47A2 KDELR2 BCL3 DTX2 QPRT KPNA3 HPCAL1 AGFG1 ULBP2 ENO1 TOLLIP SMPD1 IMPDH1 CCM2 EPS8L2 CNIH2 TBPL1 LRRC61 BET1L SLC46A1 ADAMTSL4 DNAJC30 SEMA4F SYT5 SAMD13 EMP2 CYGB GHDC H2AC25 GNS SPSB4 COL27A1 GDI2 PCSK1 RNF175 FOXN2 MTHFS SH3BP2 IGFBP6 CARD19 SNX10 RARRES1 TAFA3 ALPL MFN1 ISG20 MSTN NME1-NME2 FKBP9 LITAF MIER1 FAHD2B TCAF2 CEP57 SDC1 CABCOCO1 RFTN2 DBNL AEBP1 NAGLU STARD7 CMYA5 SLC12A5 PDIA4 OLFM1 ZFP1 ZBTB6 ARMC10 ITPKA RASSF7 VGF PRNP CAMKMT SEZ6L2 EPHB6 FBXO17 GRN PAK1 NEUROD1 MDK MED10 ACHE RPP25 CLCF1 SSC4D ZKSCAN3 LOXL2 ZNF322 SLC10A3 PLK2 CHI3L2 FHL5 TSPAN4 COL22A1 DEAF1 STC1 SPAG4 SPMIP4 FAM174A PODNL1 GPC5 ABCB9 PDGFA KHNYN SLC39A10 NACAD RGS14 SUPT3H STAC2 PTPRU IL4I1 SERGEF TAX1BP3 TNFSF13 ZFP37 CUX1 GLUD1 ZNF253 EDN3 SCHIP1 PLAAT5 MGAT4B ADAM15 CA14 FNDC3B ZNF639 NNAT CDYL TBL1XR1 ABCA5 AP3S1
